Gene lists read by software from the paper's tables and supplementary files (Rummagene). Names were converted to human gene symbols, whatever the organism studied; row order is not kept.

Genes (38): FBN1, DIO2, THY1, COMP, LOXL2, COL5A2, ADAM12, POSTN, SPARC, NOX4, COL5A3, SFRP2, COL1A1, PDPN, COL10A1, CTHRC1, C1QTNF5, GJB2, BARX1, MMP3, PCOLCE, PLAU, OGN, LOX, TGFBI, COL6A3, PLXDC2, ITGBL1, CTSK, COL6A2, CDH11, DACT1, ADAMTS2, SPOCK1, COL1A2, TIMP2, MMP13, AEBP1
Column: oncotarget-07-79688.nxml--Gene_symbol
Caption: Multiple known transcriptional targets of RUNX2 are included in the set of BRGs, including COL**1**  BRGs potentially targeted by RUNX2AEBP1ADAM12ADAMTS2BARX1C1QTNF5CDH11COL1A1COL1A2COL5A2COL5A3COL6A2COL6A3COL10A1COMPCTHRC1CTSKDACT1DIO2FBN1GJB2ITGBL1LOXLOXL2MMP3MMP13NOX4OGNPCOLCEPDPNPLAUPLXDC2POSTNSFRP2SPARCSPOCKTGFBITHY1TIMP2

Paper: PMC5346745
